Paper: PMC5036307
Source: Rummagene, which extracts columns of genes from supplementary tables. Genes are given as human symbols even where the study used another organism, and not in the table's order.

Column: 13059_2016_1052_MOESM1_ESM.xlsx-Supplementary_Table_6-Unnamed_3
Genes (87): ADCY3, AGBL4, ASB4, ATP2A1, BCDIN3D, BDNF, CADM1, CADM2, CALCR, CBLN1, CCDC171, CLIP1, CREB1, DMXL2, EHBP1, ELAVL4, EPB41L4B, ERBB4, ETS2, ETV5, FHIT, FIGN, FOXO3, FPGT-TNNI3K, FTO, FUBP1, GALNT10, GBE1, GNAT2, GNPDA2, GPRC5B, GRID1, GRP, HHIP, HIF1AN, HIP1, HNF4G, HSD17B12, IFNGR1, ILRUN, INO80E, KAT8, KCNK3, KCTD15, LINGO2, LMX1B, LRP1B, MAP2K5, MC4R, MTCH2, MTIF3, NAV1, NEGR1, NLRC3, NRXN3, NT5C2, OLFM4, PGPEP1, POC5, PRKD1, PRKN, PTBP2, QPCTL, RABEP1, RALYL, RARB, RASA2, RMC1, RPTOR, SBK1, SCARB2, SEC16B, SLC39A8, SMG6, STXBP6, TAL1, TCF7L2, TFAP2B, TLR4, TMEM18, TOMM40, TRIM66, UBE2E3, USP37, ZBTB10, ZC3H4, ZFP64
